Paper: PMC5036102
Gene lists read by software from the paper's tables and supplementary files (Rummagene). Names were converted to human gene symbols, whatever the organism studied; row order is not kept.

Column: v1.xml-Table_2-Unnamed_0
Genes (17): INPP5D, BIN1, ZCWPW1, CR1, FERMT2, MEF2C, ABCA7, PTK2B, CASS4, CELF1, PICALM, EPHA1, SORL1, CD2AP, CLU, MS4A6A, NME8
